Gene lists read by software from the paper's tables and supplementary files (Rummagene). Names were converted to human gene symbols, whatever the organism studied; row order is not kept.

Genes (8): EGFR, FGFR1, FGFR2, FGFR3, IGF1R, IL6R, TGFBR1, TNFRSF1A
Column: mmc4.xlsx-Sheet1-Upstream_AR_Activators
Caption: 0.05, ∗∗p value < 0.01, ∗∗∗p value < 0.001. See also Figure S3 and **Table S3**  Table S3, Related to Figure 3 and STAR Methods. List of Genes in “GO AR Signaling,” “Upstream AR Activators,” and “AR Target Genes” Expression Modules

Genes (38): AR, ARID1A, ARRB2, DAB2, DAXX, DDX17, DDX5, DNAJA1, EP300, ESR2, FKBP4, FOXH1, HDAC1, HEYL, IGF1, KDM3A, KDM5D, NCOR1, NCOR2, NKX3-1, NODAL, PARK7, PHB1, PIAS2, RHOA, RNF14, RNF6, RWDD1, SAFB2, SCGB2A2, SFRP1, SIRT1, SMARCA4, TCF21, TRIM68, UBE3A, ZBTB7A, ZMIZ1
Column: mmc4.xlsx-Sheet1-AR_Signaling

Genes (34): ABCC4, ABHD2, ALDH1A3, APPBP2, BARD1, BCHE, CDK8, CTBP1, DBI, DDC, DHCR24, DNAJB9, ELL2, FKBP5, FN1, GATA2, HERC3, IDI1, IQGAP2, KLK2, KLK3, KRT8, LIFR, MERTK, MMP16, NDRG1, ODC1, PIK3R3, PTPRM, SEC24D, SGK1, SORD, TMPRSS2, TPD52
Column: mmc4.xlsx-Sheet1-Common_AR_Target_Genes

Genes (30): CHRM4, CYP19A1, DHFR, F2, GABRA1, GABRB2, GLUL, IL6, LTA4H, MMP1, MMP13, MMP7, MMP8, MMP9, MTHFD2, MTNR1A, NAALAD2, NCEH1, NMT1, NR1I2, NR3C1, SERPINA6, SHBG, SLC22A3, SLC6A3, SPHK2, SPR, SRD5A1, TACR1, TAF1
Column: mmc3.xlsx-Supplementary_Table_2_txt-Name
Caption: See also Figure S2 and **Table S2**  Table S2, Related to Figure 2. List of Significantly Predicted Drug Targets

Paper: PMC7670929
